Paper: PMC4348695
Gene lists read by software from the paper's tables and supplementary files (Rummagene). Names were converted to human gene symbols, whatever the organism studied; row order is not kept.

Column: v1.xml-Table_1-Gene
Genes (11): BCL10, CASP4, CASP8, CFLAR, CSF2RB, CXCL8, IKBKB, IL1R1, LITAF, S100A8, TNFRSF21
